Paper: PMC12443618
Source: Rummagene, which extracts columns of genes from supplementary tables. Genes are given as human symbols even where the study used another organism, and not in the table's order.

Column: 44161_2025_704_MOESM5_ESM.xlsx-Extended_Data_Fig_4_Left-Unnamed_0
Genes (7): CCL21 FLT4 GAPDH ITGA9 NPNT PDPN PROX1
